Paper: PMC8876026
Gene lists read by software from the paper's tables and supplementary files (Rummagene). Names were converted to human gene symbols, whatever the organism studied; row order is not kept.

Column: medscimonit-28-e934424.nxml--Symbol
Caption: patients. APOE, GK, HSD17B8, and PLPP4 were the protective genes of breast cancer (HR<1) (**Table 3**)  Information on prognostic MRGsABCA1AGPAT2APOBCETPDGAT1ELOVL3GPAT3HADHLPIN1MOGAT1PFKFB1APOEGKHSD17B8PLPP4
Genes (15): ABCA1 AGPAT2 APOB APOE CETP DGAT1 ELOVL3 GK GPAT3 HADH HSD17B8 LPIN1 MOGAT1 PFKFB1 PLPP4
